Gene lists read by software from the paper's tables and supplementary files (Rummagene). Names were converted to human gene symbols, whatever the organism studied; row order is not kept.

Genes (261): FOXA2 VCAN SLITRK2 RPS3 DHRS7 FABP7 CFAP77 RGS2 CCDC170 CIMIP1 CSPP1 LCN2 DYNLT1 SCG2 NME7 ERICH3 LRRIQ1 POU2F2 GDAP1 NDUFB4 ADAMTS9 RPGR STMN1 CFAP95 CFAP90 INSM1 MIMS2 TMEM231 MAL2 EFHC1 RASSF6 GTF2H2 COX7B TAL2 ATOSA MRTFB DNAH7 SEC61B CFAP276 ADH5 DRC9 PDK4 TIPE1 NANOS1 CFAP52 DYNC2H1 RPS6KA6 POMP TRMT9B PIPOX LRRC10B CCDC181 L1TD1 PAX4 DYNLT5 PIERCE1 TUBA1A NAIP ZMYND10 HECW2 KAT6B CETN2 SAP18 ACTC1 AHR ARMC3 MYL12A TOMM7 MORN2 FOXJ1 PTCH1 MMP16 RUNX1T1 MIF MID1IP1 SGPL1 EVI5 IFT43 GCC2 DNAL1 FMNL2 KCNK16 ORMDL3 ABHD17B FREM2 PPIL6 ZMPSTE24 DSEL MAP2 HIPK3 LIN7A ARL3 CIB1 CFAP298 PEG10 CHRNA3 ROBO1 KCNMB1 FEV SLC2A1 EFCAB10 PRLHR SPAG1 DNAH11 SMIM5 CAPSL ABCA1 PDE11A MYL9 CPE FLRT2 LMO3 RFX3 DPP10 DPCD PTHLH SEC61G EXOC7 FAM13A RIMS2 JADE1 SYT4 NPHP1 VMP1 CFAP144 RSPH4A SHROOM3 MAP3K19 MAP9 APOA1 CFAP70 IFT22 TFPI2 NKX2-2 H2BC11 RGS5 ERLN SPMIP6 GHRL KIF9 GCA SMIM15 DCDC1 PGRMC2 RBP1 PPP1R7 PIN4 CLXN GCNT1 RGS6 MLLT3 DCAF13 ZCRB1 EDEM3 RETREG1 BBLN ITM2C CRYBA2 CCDC126 SGCD PRCP ANTXR2 REV3L MYL6 ARF5 TACC2 NUDC FAM227A KCND3 CDK5RAP3 TPPP3 NREP KCNK17 NEK11 CADM2 GET1 ARPC5 DCC NEGR1 SPAG6 H3-3A ENC1 PELI2 SRP14 C6orf118 HEPACAM2 FAM229B MLF1 NEUROG3 DUSP18 DYNLL1 PRSS23 NCK2 CLDN5 FANK1 DYNLT2B THSD4 SLC25A37 SLAIN1 DNALI1 FAM217B COL21A1 DYNC1I1 BPNT2 SEMA6A STK33 LYZ ENKUR SPA17 TDO2 RSPH1 ACTA1 IGF2 SLIRP ROMO1 SPATA17 HMGB3 SPAG16 FAM241B PCBD1 MUC12 RIIAD1 FARP1 IFT57 CACNA2D1 PPP1R14C SYNJ2 DACH1 TFDP2 CC2D2A NOAZFP DPY30 TMEM67 GUCY1A2 CACUL1 RABL2B IFT27 ADAMTS5 H3-3B MUC15 CFAP126 MOK HMGN3 NDUFS5 RAB26 C1QL1 CRISPLD1 CFAP36 PLAC8 UFC1 SRRM4 CHMP5 FAM81B BBOF1 POLR2I CCDC146 CIMAP3 CLCN3 SOX4 CHD7 ERBIN
Column: mmc8.xlsx-EP1-ensembl_id; mmc8.xlsx-EP1-gene
Caption: Table S7. Differential Expression Analysis of hESC-Derived Endocrine Cells, Related to Figure 5Lists of genes that are differentially expressed in each cluster of hESC-derived cells. Within the Excel file, each cluster has its own sheet where the differentially expressed genes are listed in descending order by average differential expression and includes relevant p value

Genes (201): MAPK4 KLHL29 SLC7A1 ORMDL3 GOLM1 NFATC2IP HIPK3 B3GAT1 FIGN QDPR PJA2 NFKBIZ RETREG1 RASA4 KCNH6 AUTS2 LASP1 AVPR1A CADM2 PEG10 THSD4 ALKBH5 ANGPT1 PCDH17 PTGES2 PPP1CB CRYBA2 RASSF6 AMER3 MBNL2 CNIH2 NR0B1 HMGCS1 CXCL12 RHOH ETNK1 HMGB3 PTGER2 ALCAM SLC7A5 KCNK17 SLC43A2 SQLE CRISPLD1 SCG2 SMARCA1 LSS A1CF LMX1A TPH1 MIMS2 CPEB4 RAB3B PTMS FABP3 ZBTB38 KCND3 INSIG1 PPP1R14C GCNT1 LMX1B GRIA4 MID1IP1 POLR2L PCDH9 FTL TAGLN2 DDC ZNF503 PCBD1 MGAT4A EYA4 CAMK2N1 RND3 H2BC11 SMIM5 PRPS2 SLC29A4 ADAMTS9 FLRT3 RUNX1T1 MTSS2 UBL3 GUCY1A2 HIF1A MLLT3 INSM1 PODXL CCDC50 PLIN5 ADAMTS5 KCTD12 BBLN TMSB4X MSI2 IRF2BPL CHGA SERINC2 SESN3 NEUROD1 NKX2-2 KPNA6 MARCHF8 MAPKAPK2 SIM1 RB1CC1 MMP16 KAT6B REV3L IMPDH1 MAPK1 ANGPT2 CDCA7L DYNC1I1 BAALC PDCD4 SLC18A1 TSPAN13 AK5 RASGRP1 ZSCAN18 PLXNC1 BCAR3 PLCB4 SOX5 SOAT1 NEGR1 INA RPS3 SLC2A1 CILK1 DUSP16 FADS2 STC1 CDKAL1 EDIL3 PLD5 ONECUT2 FARP1 COTL1 APOC3 CCNY FMNL2 SERGEF KCNS3 MNX1 NKX6-1 CDC50B NALF1 VWA5B2 HTATSF1 KCNJ6 SLC38A3 PRSS23 CBLN1 THEM6 PAQR8 MARVELD3 SGPL1 PTHLH FAT3 ADRA2A IRX2 FAM217B FBXW7 PRKCH SYNJ2 RTN4 SPTBN2 PPP1R1A FYRD1 PLCXD3 CDH2 RGS2 PRSS3 CD99L2 CAB39 ZNF516 FFAR2 PPP6R1 RIMS2 COL5A2 C1QL1 NAIP FEV YBX3 GPC4 GDAP1 ARHGAP24 DPP10 MSMO1 SLC5A3 SYT13 RCBTB1 SMIM15 ZEB2 PRUNE2 TP53INP1 CDK5R2 GTF2H2 SMIM10L1
Column: mmc8.xlsx-EP2-ensembl_id

Genes (205): AMER3 RASSF6 MAPKAPK2 ZNF516 SLC43A2 CAB39 RETREG1 SLC7A1 KCNJ6 HIF1A HMGB3 PLCXD3 SYT13 NALF1 KLHL29 FMNL2 HIPK3 TAGLN2 PCDH9 VWA5B2 DUSP16 TPH1 ADRA2A FABP3 FLRT3 AUTS2 MARVELD3 MT-ATP6 PLXNC1 RGS2 APOC3 PAQR8 LASP1 ALKBH5 COTL1 GRIA4 NKX6-1 SESN3 RCBTB1 RND3 FEV KAT6B RHOH PRKCH SLC29A4 KCTD12 CD99L2 NFATC2IP KCNH6 MNX1 ORMDL3 MSMO1 RPS3 SGPL1 IRX2 SYNJ2 TMSB4X MBNL2 FBXW7 GDAP1 INA PCBD1 SOAT1 ANGPT1 CDH2 PPP1R1A PRPS2 ZNF503 SERGEF UBL3 CCNY ADAMTS9 B3GAT1 PTHLH FYRD1 THSD4 CDKAL1 MIMS2 MSI2 FADS2 GCNT1 CILK1 STC1 PEG10 BCAR3 ONECUT2 RAB3B NEUROD1 MT-ND2 CDK5R2 NFKBIZ EYA4 DPP10 PPP6R1 TP53INP1 PLIN5 SMIM15 CNIH2 CHGA KPNA6 CRISPLD1 CXCL12 NAIP DYNC1I1 H2BC11 SIM1 REV3L SLC38A3 BAALC PRSS3 C1QL1 PODXL FARP1 SPTBN2 RUNX1T1 TSPAN13 PTGER2 ZSCAN18 PTMS MTSS2 PLCB4 KCNK17 ZBTB38 RASGRP1 PPP1R14C ARHGAP24 CPEB4 ZEB2 SERINC2 RB1CC1 SLC5A3 ETNK1 AVPR1A MAPK4 BBLN THEM6 AK5 HMGCS1 ADAMTS5 GPC4 PLD5 FIGN CADM2 MT-ND5 PTGES2 MLLT3 SOX5 SLC18A1 A1CF PRSS23 MMP16 DDC QDPR NKX2-2 NEGR1 SCG2 ALCAM SMIM10L1 FAM217B KCNS3 SMIM5 PDCD4 MID1IP1 PJA2 MT-ND4 LMX1A COL5A2 IMPDH1 GUCY1A2 NR0B1 CDC50B GTF2H2 CAMK2N1 HTATSF1 INSM1 EDIL3 CDCA7L ANGPT2 MARCHF8 CCDC50 CBLN1 IRF2BPL LMX1B CRYBA2 KCND3 FFAR2 SQLE FTL RASA4 RTN4 SLC7A5 GOLM1 PCDH17 POLR2L INSIG1 SMARCA1 PRUNE2 MAPK1 PPP1CB SLC2A1 MGAT4A YBX3 FAT3 RIMS2 LSS
Column: mmc8.xlsx-EP2-gene

Genes (166): OPRK1 RNF220 SLC38A3 CBFA2T2 PDZRN3 SNAP25 PRDM16 ST8SIA5 TLE3 MSN IGFBP5 UCP2 PRLHR CCSER1 FARP1 SOX1 CLDN18 HAP1 GABRA2 DOCK9 FAM120AOS NEFM PCSK1 CNKSR3 C6orf141 ERO1B ADAMTS5 FBXO8 KIT ATP2A3 FGF14 NKX6-3 CCDC50 MAP1A NEXMIF NUAK1 FEV GAST DCX LGR4 HPCA CHST9 FOXA2 SRRM4 GCNT1 PLXNA2 PIAS2 CASR FOXO1 RIMS2 UBE2QL1 TXNDC16 DSP FMNL2 SESTD1 MARCHF8 SEZ6L SRD5A1 PRPS2 ANK1 MAL2 TSHZ1 STX3 FERMT2 COBLL1 TAL2 CALB2 TNFRSF21 TPD52 SYT13 CHGA RAB3B CASZ1 IGF1R NRP1 SKIC3 MAP1B CRYBA2 CXXC4 FNIP2 PARM1 FAM78B PPP1R1A NKX2-2 ZNF703 TENM2 PRKAR1A ETS2 HECTD4 CD200 SLC7A2 ETNK1 SOAT1 LRRFIP1 LCN2 MAML3 STMN2 KLHL29 AP1S2 CYB561 RETREG1 NEFL GPC6 GPR160 NREP TPH1 NR0B2 PAK3 CCNY COTL1 PRUNE2 CHRNA3 OTULINL GCH1 PDX1 ID4 ADAMTS9 ATOSA SYT4 CBLN2 TNP1 SSBP3 ATP2B4 PPP1R3C AHCYL1 SAMD5 KLHL2 PCSK2 SGCD UGDH ONECUT3 RAPGEF5 INSM1 SLC16A2 ITGA6 ERLN TSHZ2 CNOT7 HYCC1 SFRP1 MAP1LC3A CELF4 ACVR1C MEIS2 FABP7 SHISA9 PAM SEZ6 NEUROD1 C1QL1 DDC EXOC7 VMP1 NBEA CADM2 MAN1A1 FREM2 TOX3 BBLN CADPS TDO2 NBPF12 TAFA5 IPO8 SMIM5 GPAT4
Column: mmc8.xlsx-EP3-ensembl_id

Genes (167): FABP7 TDO2 PLXNA2 ERO1B NBEA DCX TPD52 MSN CBLN2 LGR4 COBLL1 GCH1 C1QL1 SLC38A3 KLHL29 PCSK2 SYT4 CELF4 RETREG1 GABRA2 CXXC4 PPP1R1A SHISA9 HECTD4 PDZRN3 SKIC3 FGF14 CD200 SESTD1 FREM2 HYCC1 ID4 HAP1 SLC7A2 NKX2-2 CCSER1 RNF220 ONECUT3 HPCA TPH1 PAM TLE3 ANK1 UBE2QL1 CADPS MAN1A1 EXOC7 NREP DDC LCN2 PAK3 DSP MEIS2 ETNK1 TSHZ2 SSBP3 TAFA5 PPP1R3C PRKAR1A TXNDC16 ERLN RAPGEF5 ITGA6 ST8SIA5 SRD5A1 FNIP2 CYB561 AP1S2 PIAS2 NBPF12 ATOSA GCNT1 SEZ6 C6orf141 TSHZ1 CHST9 BBLN NRP1 CCDC50 PDX1 FOXA2 ADAMTS5 RIMS2 STX3 KIT LRRFIP1 CRYBA2 SOX1 OPRK1 SNAP25 CBFA2T2 ACVR1C TNFRSF21 MAP1B SLC16A2 FOXO1 GPC6 TNP1 IGF1R SFRP1 MAP1LC3A GPR160 ZNF703 FAM120AOS NKX6-3 VMP1 CNOT7 CLDN18 ADAMTS9 CASR SYT13 GPAT4 SEZ6L PARM1 DOCK9 CNKSR3 FEV STMN2 UGDH RAB3B MARCHF8 ATP2B4 KLHL2 NEXMIF IGFBP5 NEFL MAML3 CCNY SGCD NEUROD1 SOAT1 MT-CYB ETS2 GAST CHRNA3 CADM2 TOX3 AHCYL1 FBXO8 CHGA PRUNE2 COTL1 OTULINL NEFM FARP1 UCP2 IPO8 TAL2 MAL2 PRLHR SAMD5 PRPS2 PRDM16 NUAK1 MAP1A FAM78B TENM2 INSM1 ATP2A3 NR0B2 PCSK1 CASZ1 FERMT2 FMNL2 CALB2 SRRM4 SMIM5
Column: mmc8.xlsx-EP3-gene

Genes (269): RGS5 HAP1 SEC24D LHX1 IGFBP5 GPX4 INSR ARIH2 SCGN TMED2 TMTC1 GNG12 ELL2 MAN1A1 PLPP5 SMARCA2 INSIG1 TMEM178B ETV1 MYH10 SHISAL2B ILDR1 PDLIM2 PTPRD GAL GIP GAST PRDM16 PLCE1 PLAGL1 PPP1R1A ATP5MG ITGB1 SLC30A8 ENPP1 GABARAPL2 GADD45G CPE ACLY PTPRG PDIA4 CAPN2 KMT2A ESYT1 SEC61G GNAS SLC7A14 NOSTRIN FHIT N4BP2 DNAJC3 SLC16A12 HIGD1A TERF1 BAMBI NBEA TNFRSF21 COX11 FFAR1 CHST9 SMCO4 ARFGEF3 UCP2 RBMX2 OPCML ERO1B TSPAN2 MAPRE2 JARID2 MLXIPL MAFB CCSER1 PLPPR5 NOL4 NUDT4 GOLGA4 P4HB GAS2L3 SYT7 WLS ISL1 ST6GALNAC5 MAP2 NR4A2 FRMPD4 OCIAD2 TLE5 ATP6V0B ATP6V1G1 DNAJC10 DPYSL2 NUDT3 NUCB2 SELENOT PAM EDARADD TMEM147 NTM CBLN2 CNPY2 LIMA1 CACNA1A MYL6B RGS4 PEG10 BTG2 SAMD5 SLC6A6 PFN2 GADD45A TMEM132B H2AJ SCD IER3 GPC6 SURF4 RFX6 SDF2L1 ASPH LRTM1 DST IMMP1L GPD2 VKORC1 TSPAN12 DNAJC24 C1orf122 SGMS2 ARL4C ANK1 RGS9 CRYBG3 GCK ABCC8 SELENOS SGMS1 NREP RBM47 PHF14 WIPI1 TENT5A SELENOK G6PC2 GCH1 KCNV1 ADIPOR1 PLK2 GCG PDE5A COX17 TNP1 MARCKS C7 ABCA5 TMX4 EIF1 SSR1 CALR FBLIM1 FABP5 TLE4 WNK3 PRXL2A SCIN FNDC3A SEZ6L2 TMOD1 STARD4 TMED10 NDUFB2 ABTB3 KRT19 HYOU1 FAM177A1 DSP MAST4 ATP5F1E SCG5 STMN2 SSTR2 ARSG CERS6 ICA1 CD164 PIP4P2 ERLEC1 RAPGEF5 DEPP1 SEZ6L SLC35G1 ARX GLIPR2 NRXN1 GLS FOXO1 TMED7 MYDGF UBXN4 HEPACAM2 HECTD4 CD200 ADCY1 THSD7A DNAJB9 NR3C1 CAPZB DCX SHISA2 RYBP TENM3 PDK4 SCG3 TSPAN1 PEMT FAM13C GFPT1 CLDN11 ITM2B ATP2B4 BTBD17 CD74 RASSF4 RPS6KA3 MAPK6 INS ABCB10 PAX6 TMCC3 HPCA ACVR1C HOOK2 NPY TUSC3 ZDHHC14 FXYD6 PPIB SLC36A4 ANAPC11 FKBP2 NPTX2 RCN1 GNG2 LPP CASR SLC7A2 SREK1IP1 C12orf75 GPBAR1 REXO2 CALB2 LSAMP ARHGEF9 CDH1 MTSS1 SLC35B1 LCORL IDS ELAVL4 FGD4 C2CD4A GNG4 RAD21 CBFB PDZD2 FAM20A TPD52 SEC11C DGKG MANF
Column: mmc8.xlsx-Endo1-ensembl_id

Genes (270): TSPAN12 FKBP2 SURF4 ACLY TNFRSF21 EDARADD SCD ATP5F1E HPCA SREK1IP1 OCIAD2 PFN2 FAM13C PTPRD GADD45A NPTX2 REXO2 GPBAR1 CD164 TLE4 SMCO4 CHST9 SCIN SSTR2 MAST4 HYOU1 FRMPD4 SDF2L1 ANAPC11 FFAR1 TPD52 PRDM16 RBM47 TERF1 GABARAPL2 GNAS COX17 OPCML ABCA5 GPX4 PDIA4 HIGD1A SEC11C PLCE1 TMED10 ESYT1 PDLIM2 LIMA1 FNDC3A MYL6B SELENOT RCN1 TMED7 CDH1 ARHGEF9 SCG3 FOXO1 IER3 SGMS1 ARIH2 ARSG DST PLPPR5 ENPP1 P4HB SLC6A6 RGS9 STMN2 TUSC3 DEPP1 NPY CPE CAPZB NDUFB2 TMOD1 ACVR1C EIF1 SLC7A2 SEC24D TMED2 SLC35B1 ST6GALNAC5 ICA1 CASR TMEM178B CAPN2 SHISAL2B IGFBP5 GIP DSP WLS ABCC8 GLIPR2 C12orf75 RYBP STARD4 SEC61G ERLEC1 LHX1 CALR ANK1 ARL4C MLXIPL RAPGEF5 NUCB2 TSPAN1 DNAJC24 LSAMP SELENOK ITGB1 ELL2 DCX NREP LCORL ASPH NRXN1 SLC36A4 GAST CBFB PAM KCNV1 GCK GPC6 RFX6 ERO1B GFPT1 GNG2 MYDGF ZDHHC14 SLC30A8 G6PC2 TENM3 IDS PDZD2 CERS6 ATP2B4 ATP6V1G1 C1orf122 TENT5A PLPP5 UBXN4 SSR1 SMARCA2 NUDT4 CCSER1 PPIB COX11 UCP2 TNP1 CLDN11 HECTD4 INS WNK3 TMCC3 PLK2 GPD2 ISL1 PPP1R1A C7 ABTB3 CBLN2 ADCY1 RASSF4 FABP5 CNPY2 BTG2 CRYBG3 N4BP2 RGS4 CD200 JARID2 FXYD6 INSR TMTC1 ARX FAM20A SLC7A14 SEZ6L NTM HAP1 BAMBI SCG5 ILDR1 ARFGEF3 THSD7A LRTM1 RBMX2 MTSS1 MAPRE2 RAD21 BTBD17 INSIG1 KMT2A HEPACAM2 MAP2 TMEM132B FHIT ETV1 GOLGA4 SLC16A12 DNAJB9 NOL4 DNAJC3 SLC35G1 SELENOS TLE5 HOOK2 PAX6 NBEA LPP DPYSL2 FAM177A1 GCG H2AJ PEG10 GNG12 KRT19 ATP6V0B PHF14 GAS2L3 CACNA1A PDE5A MAFB DGKG MAPK6 PLAGL1 NBL1 GAL PRXL2A NOSTRIN ELAVL4 VKORC1 MAN1A1 DNAJC10 GLS PEMT WIPI1 NR3C1 FBLIM1 RGS5 TMEM147 MYH10 PTPRG SHISA2 ABCB10 RPS6KA3 ITM2B CALB2 PDK4 IMMP1L GCH1 MARCKS TMX4 PIP4P2 SGMS2 ADIPOR1 TSPAN2 CD74 SAMD5 SYT7 GADD45G NR4A2 SEZ6L2 FGD4 NUDT3 C2CD4A GNG4 ATP5MG MANF SCGN
Column: mmc8.xlsx-Endo1-gene

Genes (227): ATP5F1E FOXP1 DMXL2 VSTM2L TMEM178B ATP6V0E2 FURIN AFDN PCDH17 ANKS1B RAPH1 NPAS3 BTG1 LMX1A TAGLN3 SLC43A2 QPCT C14orf132 PDK3 RGS17 B3GNT5 AKAP12 LMO4 RAP2B DPYSL2 MAFB ELL2 TRAK1 KALRN LDLRAP1 ATP2B1 GAS2L3 DEPP1 GRIN3A THEM6 STMN2 GDI1 LPAR1 LSM10 THBS1 CPEB4 TPD52 ESRRG IQSEC1 CBX6 PLPPR2 AAK1 CDH8 ZEB2 ALDH1A1 GCLM TMX4 CRACR2B KIF5C CAMTA1 C1orf122 GNAS MAN1A1 ITGAE IRX2 ELAVL4 RTN4 RGS16 NUDT3 AIF1 IDS PPP2R2B EPS8L1 STC2 TMED8 TMA7 NUDT4 DMKN PCBP1 FXYD6 B3GALT1 CHGA CFAP65 DCX RRAGD SEZ6L RNF150 ABCC4 SHISA2 SYP SLC7A8 PTPRN2 PIAS1 FGF9 SLC30A8 MCRIP1 NSG2 IL6R PPP1CB RAI2 KCNJ5 GRSF1 NFASC GPD1 MLLT11 FRMD4B FLRT3 SCG3 SERINC1 NR0B1 GADD45G FAM107B ST18 AP1AR PTPRG RPS6KA3 FOXN3 APOC3 CADPS PAX6 NEURL1 MYL6B ATP1B1 TMSB4X CELF4 SV2A GRB14 PLXDC2 IGFBP3 FDPS PRRC2C UNC5D ST6GAL1 COX17 LSAMP THSD7A KCNJ6 CDC42EP3 NDUFAF6 A1BG COPS9 PDLIM2 SETBP1 GCG PFN2 MOB1B ELAVL2 PAPSS2 ADCY2 PRPS2 GTF2I BBLN LRATD1 RAD21 MIEN1 PTPRN C12orf75 CD74 ADCY1 SSTR2 USF2 SNRPN CD164 ARFGEF3 DGCR6L CDH18 NR2F1 CNTNAP3B GRINA ATCAY KCNMA1 EGFL7 TSPAN2 LRRTM1 SCG5 TP53INP1 TMEM147 MAST4 SRGAP3 ZFHX3 RAP1GAP2 ZBED11 TLE4 RUFY3 CCK SORBS2 GNG4 SYNE1 KCNK17 TTR RYR2 SAT2 SCD RASSF4 INS KCTD12 SYT7 NDUFV3 ARX PLK2 HS3ST5 POLR2L FFAR1 DUSP5 SNRNP25 H2AJ RPS19BP1 MAMLD1 C7 ONECUT2 REXO2 LGALS8 MXRA7 SCN3B RORA PEMT SCGN TERF2IP LRTM1 PRSS3 PLCXD3 LRRTM3 COX8A REEP3 ARRDC4 MTSS1 FAM174A TIFA DHCR24 SMC2 ENPP2 PBX1
Column: mmc8.xlsx-Endo2-ensembl_id

Genes (231): RPS6KA3 DEPP1 C12orf75 CDH18 MXRA7 GCG MOB1B FDPS LRATD1 SYT7 CFAP65 LRTM1 CRACR2B CBX6 CPEB4 ARX PTPRN REEP3 BTG1 SSTR2 THBS1 RAI2 NDUFV3 TPD52 PAX6 TSPAN2 GRB14 LPAR1 ADCY1 SV2A RYR2 PRRC2C CHGA MAST4 SMC2 GRSF1 CDH8 ABCC4 IGFBP3 INS GADD45G SCG3 ZFHX3 SLC43A2 CCK GRIN3A IL6R AIF1 TIFA NFASC SRGAP3 SYNE1 POLR2L MAMLD1 LGALS8 SHISA2 ARRDC4 SLC7A8 HS3ST5 RASSF4 LRRTM1 ARFGEF3 SYP TMEM178B CNTNAP3B ATP1B1 FFAR1 COX8A FAM174A QPCT TAGLN3 NR0B1 TTR PRPS2 ELL2 PCBP1 PLCXD3 NUDT3 SORBS2 REXO2 LMX1A CAMTA1 ANKS1B MT-ND2 LSM10 PCDH17 FOXP1 ITGAE NDUFAF6 IDS C14orf132 ATP5F1E MLLT11 IRX2 AP1AR ZEB2 MCRIP1 PDLIM2 B3GALT1 SCN3B PLPPR2 KIF5C B3GNT5 SLC30A8 SERINC1 FRMD4B PTPRN2 RORA FLRT3 IQSEC1 ONECUT2 THEM6 RAP2B ALDH1A1 C1orf122 H2AJ TMED8 ELAVL2 LRRTM3 ENPP2 FOXN3 GNG4 MAN1A1 ATP6V0E2 PRSS3 ADCY2 CD164 TP53INP1 GDI1 COPS9 GNAS RGS17 PEMT DHCR24 CELF4 AKAP12 ST6GAL1 PPP2R2B NR2F1 DGCR6L DMKN SEZ6L KCNJ5 LMO4 BBLN RRAGD KCNK17 CADPS SNRNP25 PBX1 TMSB4X SETBP1 FAM107B GRINA AAK1 RAP1GAP2 MT-ND1 RAD21 VSTM2L PPP1CB RAPH1 ESRRG DUSP5 STC2 CDC42EP3 PIAS1 SAT2 APOC3 GPD1 KCNJ6 ATCAY A1BG UNC5D CD74 TMX4 FGF9 MIEN1 DMXL2 C7 ELAVL4 FXYD6 PTPRG TMEM147 MT-ND4L TERF2IP TMA7 DCX FURIN DPYSL2 COX17 SCG5 ZBED11 GTF2I RGS16 TRAK1 NEURL1 MTSS1 MYL6B GAS2L3 PDK3 LDLRAP1 SCGN TLE4 MAFB PLK2 SNRPN ATP2B1 ST18 MT-ND5 AFDN KCTD12 NSG2 EGFL7 STMN2 RNF150 NUDT4 RTN4 LSAMP EPS8L1 SCD PLXDC2 GCLM RPS19BP1 USF2 KCNMA1 NPAS3 PFN2 KALRN RUFY3 PAPSS2 THSD7A
Column: mmc8.xlsx-Endo2-gene

Genes (219): NCAM1 TSHZ2 WSB1 TMEM65 SPATS2L CBLN2 PLXNA2 PLD3 PROX1 ACTC1 MAP1B CNOT6L NUDT4 CSRP1 PALS2 CDH1 ISL1 TMEM196 DSP TNFRSF21 DCX OCIAD2 MIDN GABRB3 GPC6 SYT4 ROR1 FREM2 AMPH NIPSNAP1 PRPS1 FADS1 TXNDC16 ACVR1C PLXNC1 SST RASD1 TMSB10 TRPM3 MAP4K4 PRSS12 WIPI1 SLC38A1 POU2F2 SPOCK1 SEC61A1 TPD52 LDLR SAMD3 TNP1 SULF2 SLC30A7 CCDC88C FOXO1 SALL1 RAPGEF5 FAM20A CXXC4 MCC NRXN1 STMN2 CNTNAP2 SPOCK3 LRIG1 MARCKS PTPRT C22orf42 LZTS1 SNX18 ERN1 ELAVL3 CPM CD200 PCBP4 NREP ST3GAL1 FYN ROBO2 NEFM RIMS2 BTG1 SRP19 FZD3 SFXN5 NAV3 MTURN FFAR4 PDXDC1 SOX11 MRTFB GLG1 CRMP1 TMCC3 DLG5 ORMDL1 GADD45A DCC PPP1R1A TMEM245 PPL SMARCA2 ACAT2 VIL1 KPNA3 CRH SMIM32 TLE4 PHC2 MYO10 GSE1 ESYT1 MVB12B SYT11 ACSL1 CELF3 RYBP PDX1 GHRL PHTF2 TEAD1 SOX4 RAB29 NKX2-2 SLC2A1 SHROOM3 ABCC8 JARID2 MYL9 FGF14 MEST TENM3 HADH ANKS1B MOB1B KCNK16 INS CELF4 ATP2A3 LBH PTP4A1 AMIGO2 FNDC3A TSC22D1 SEC61B ETV1 RGS4 POU3F1 MAFB HEPACAM2 NEFL RSBN1L RTN1 CAPN2 PCSK2 C14orf132 SGCD NOL4 CNKSR3 ST6GALNAC5 MEX3A FOXP1 GPAT4 GULP1 KCTD8 FAT3 PTPRK ICA1 SAMD5 SEMA3A IGFBP5 SFRP1 FBLIM1 HOOK2 GDAP1 CDKN1C GPR160 FUT8 CADM1 STXBP5L ANKRD13A INPP1 ISX SEC11C XBP1 MAN2A1 NOAZFP CXADR HHEX CRIM1 MGAT5 MAPRE2 NAV1 KIF5C SLC36A4 FOXA2 PKIB MLLT11 TENM2 PCDH9 ELAVL4 PRICKLE2 ARFGEF3 FLNA ITGB1 CERS6 TUNAR VLDLR RAB3B TTC3 PCP4 CD24 RAB3C ERO1B TPM4 SPTSSB PBX3 CDH6 ALCAM BTBD3
Column: mmc8.xlsx-Endo3-ensembl_id

Genes (218): DSP INPP1 ETV1 MIDN TMEM196 ITGB1 SGCD FOXO1 ERO1B NAV1 PCBP4 MAP4K4 GDAP1 TNFRSF21 PRSS12 CXADR VLDLR ISL1 PCSK2 CRMP1 PRPS1 TRPM3 HHEX ATP2A3 ORMDL1 FNDC3A ICA1 ELAVL3 CXXC4 DLG5 PRICKLE2 ELAVL4 PROX1 ISX ZNF254 FREM2 OCIAD2 MAPRE2 HADH ACSL1 ANKS1B SLC2A1 SFRP1 MAP1B NCAM1 PHC2 C22orf42 MVB12B AMIGO2 TMEM65 TPM4 LBH SLC36A4 PDXDC1 FYN GLG1 CD24 PLXNC1 PTPRT SNX18 RTN1 FLNA SULF2 SALL1 CNKSR3 SYT11 KCTD8 PCP4 SPATS2L ACTC1 KCNK16 ROBO2 IGFBP5 JARID2 FOXP1 HEPACAM2 PTP4A1 ANKRD13A RASD1 TMCC3 TXNDC16 MARCKS MYL9 MGAT5 BTG1 INS TPD52 CRIM1 NREP RAB3B SPTSSB SLC30A7 PPL RSBN1L NEFM BTBD3 TMEM245 LRIG1 SEC61A1 ARFGEF3 CBLN2 TENM3 MCC TMSB10 RAPGEF5 NIPSNAP1 CDKN1C CPM FAM20A CELF3 MYO10 TENM2 TTC3 GADD45A CNOT6L ALCAM WIPI1 SEC11C TEAD1 SAMD3 CNTNAP2 CERS6 PDX1 POU3F1 SLC38A1 SEMA3A CCDC88C CRH RIMS2 GPR160 PTPRK VIL1 MEX3A CD200 C14orf132 NOL4 SEC61B SOX4 FZD3 NEFL FAT3 FFAR4 TLE4 TSC22D1 KPNA3 GHRL MLLT11 GSE1 GULP1 CAPN2 MRTFB TNP1 ERN1 RAB3C STMN2 FUT8 DCC MEST GPAT4 HOOK2 KIF5C STXBP5L CDH1 MTURN TSHZ2 PHTF2 NUDT4 TUNAR FBLIM1 ACVR1C GABRB3 WSB1 AMPH SHROOM3 PPP1R1A ESYT1 SYT4 NOAZFP RAB29 FGF14 SPOCK3 PLXNA2 SST GPC6 RYBP CDH6 SPOCK1 NRXN1 MOB1B ACAT2 CSRP1 LDLR NKX2-2 PLD3 SFXN5 SRP19 FOXA2 XBP1 ROR1 PCDH9 POU2F2 SOX11 MAFB FADS1 CELF4 NAV3 ST3GAL1 PBX3 PKIB SMARCA2 DCX CADM1 LZTS1 SAMD5 ABCC8 RGS4 ST6GALNAC5 MAN2A1
Column: mmc8.xlsx-Endo3-gene

Paper: PMC6294286 (part 1 of 2)
